Gene lists read by software from the paper's tables and supplementary files (Rummagene). Names were converted to human gene symbols, whatever the organism studied; row order is not kept.

Genes (5): ACTB, ATM, BKGD, CHEK1, CHEK2
Column: 42003_2023_Article_4957.pdf-7-Unnamed_1

Genes (10): ENO1, FBP1, LDHA, PCK2, PDHA1, PDK3, PGK1, PKM, SLC2A1, SLC2A2
Column: 42003_2023_4957_MOESM4_ESM.xlsx-Fig5D-Unnamed_4
Caption: deposited in the Sequence Read Archive (SRA) database under accession code PRJNA939822, sample IDs: SRR236480**1**  Supplementary Data 1

Genes (5): HK2, LDHA, PFKP, PGAM1, PKM
Column: 42003_2023_4957_MOESM4_ESM.xlsx-Fig5F-Unnamed_4
Caption: deposited in the Sequence Read Archive (SRA) database under accession code PRJNA939822, sample IDs: SRR236480**1**  Supplementary Data 1

Genes (8): ATM, ATR, CHEK1, CHEK2, RRM1, RRM2, TERF2, TERT
Column: 42003_2023_4957_MOESM4_ESM.xlsx-Fig6A-Unnamed_5
Caption: deposited in the Sequence Read Archive (SRA) database under accession code PRJNA939822, sample IDs: SRR236480**1**  Supplementary Data 1

Paper: PMC10241914
